Paper: PMC11238547
Gene lists read by software from the paper's tables and supplementary files (Rummagene). Names were converted to human gene symbols, whatever the organism studied; row order is not kept.

Column: ct4c00157_si_001.pdf-10-State; ct4c00157_si_001.pdf-20-State; ct4c00157_si_001.pdf-21-State
Genes (16): RPS23, RPS16, RPS19, RPS17, RPS13, RPS21, RPS20, RPS27, PSMD1, RPS25, RPS26, RPS15, RPS24, RPS28, RPS18, RPS5
